Gene lists read by software from the paper's tables and supplementary files (Rummagene). Names were converted to human gene symbols, whatever the organism studied; row order is not kept.

Genes (18): SLF1 TMEFF2 HLA-DQA1 LMAN2L TNC SLC40A1 CTSS PPP1R14B SLC5A6 CPM NTRK2 CXCL14 TRIM44 PHLDA2 HBB MS4A7 PTX3 FAF1
Column: v1.xml-Table_3-Gene

Genes (12): TRIM44 CTSS HBB HLA-DQA1 BHLHE40 RND3 SLC5A6 MS4A7 SLC40A1 TMEFF2 RHOJ LMAN2L
Column: v1.xml-Table_4-Gene_1

Paper: PMC10022692
